Paper: PMC12866890
Gene lists read by software from the paper's tables and supplementary files (Rummagene). Names were converted to human gene symbols, whatever the organism studied; row order is not kept.

Column: v1.xml-Table_3-Gene
Genes (6): CYP1B1, MT-ND4, OPA1, OPTN, SIX6, TBK1

Column: v1.xml-Table_4-Gene
Genes (10): CEP290, CRB1, MAK, NR2E3, RHO, RP2, RPGR, TRNT1, USH2A, VSX2
